Source: Rummagene, which extracts columns of genes from supplementary tables. Genes are given as human symbols even where the study used another organism, and not in the table's order.

Genes (11): ACTA2, APP, BACE1, EGFR, GSK3B, HES1, LRP1, MME, PTCH1, STMN1, TPM1
Column: cddis201510x4.xls-工作表1-Unnamed_11
Caption: Click here for additional data file

Genes (735): AASDH, AATF, ABCA12, ABCA7, ABCF1, ABHD4, ABI1, ABLIM1, ACACA, ACADSB, ACOX1, ACSBG1, ACTA1, ACTA2, ACTB, ACTG2, ADCY4, ADK, AFDN, AFG1L, AGPAT5, AHCTF1, AKAP13, AMPD3, ANAPC5, ANGPTL6, ANK3, ANKHD1-EIF4EBP3, ANKRD13A, ANKRD17, ANO6, ANP32E, APEH, APLP2, AQP1, AR, ARFIP1, ARHGAP5, ARHGDIA, ARHGEF2, ARHGEF4, ARMH3, ARPC2, ARPC4, ASB1, ASNS, ASS1, ATF1, ATF4, ATG5, ATIC, ATN1, ATP5MC2, ATR, ATXN3, B3GLCT, BAG1, BANF1, BASP1, BCAT1, BFSP1, BIRC5, BLM, BMP5, BMPR1A, BMS1, BOP1, BORCS8, BRCA1, BRCC3, BRD4, BSG, BST2, BTBD2, BTN2A1, BUB1, C11orf96, C19orf67, C1GALT1, C1QTNF7, C1orf115, C1orf216, C2CD2, C5, CABIN1, CACNA2D3, CAD, CALML4, CAPN10, CARM1, CASZ1, CBX3, CCDC102A, CCDC174, CCDC3, CCDC34, CCDC57, CCDC6, CCL2, CCNB2, CCNB3, CCT2, CCT4, CCT5, CD2BP2, CD81, CDC20, CDC25B, CDCA7, CDCA7L, CDCA8, CDK5RAP1, CDK5RAP2, CDK6, CEBPB, CEBPG, CENPB, CENPU, CENPW, CEP290, CHAF1A, CHEK2, CHRDL1, CIB2, CISD1, CISD2, CKS1B, CLN6, CLPB, CMTM4, CNBP, CNIH4, CNNM3, CNPY3, CNR1, COL23A1, COL4A1, COLGALT1, COMMD4, COMMD9, COPE, COPG1, COQ9, COX5A, CRB1, CREB3L2, CREBZF, CSE1L, CSNK1E, CSNK1G2, CTNNBL1, CTSC, CUBN, CUX1, CWC27, CWF19L2, CXCL2, CXCL3, CYFIP1, CYTH2, DAAM2, DAZAP1, DCAF17, DCTPP1, DDI2, DDX1, DDX10, DDX28, DDX39A, DDX49, DENND11, DEPP1, DHRS11, DHX30, DHX37, DIDO1, DIMT1, DLAT, DNMT1, DOCK4, DPM2, DPY19L4, DPYSL5, DTX1, E2F4, ECE2, EDA2R, EEF1A2, EEPD1, EFCAB8, EGR1, EIF2B3, EIF3B, EIF4B, EIF6, ELL, ELOB, ELOVL2, EMC2, EML4, EPB41, EPB41L1, EPHX1, EPS15L1, ERCC5, ETV1, EVI5, EXOC6, EXOSC5, F11R, FAHD1, FAM107A, FAM149A, FAM53B, FAM78B, FAM8A1, FAM90A7, FANCA, FARP1, FARSA, FBLL1, FBLN1, FBXL18, FDXR, FKBP1A, FLYWCH1, FNBP1L, FOXJ3, FOXO3, FOXP4, FRG1, FXYD3, GADD45A, GCN1, GEMIN2, GEMIN4, GFER, GFRA1, GFUS, GHDC, GINS1, GJC1, GK, GLI3, GLOD5, GMFG, GMIP, GNA13, GNG12, GNG4, GNPNAT1, GPATCH2L, GPHN, GPN3, GPR158, GRB10, GRIA1, GRIN2D, GTF2A2, GTF3A, GTF3C5, GTPBP1, H4C13, HADH, HADHA, HAT1, HBS1L, HCAR1, HCFC1, HDHD5, HEATR1, HELZ2, HGS, HIVEP1, HK1, HLA-DOA, HM13, HMGA1, HMGN2, HNRNPA1, HNRNPA1L2, HNRNPDL, HNRNPUL1, HSP90AA1, HSP90AB1, HSPA4, HSPD1, HTR2B, HTR3A, HYOU1, HYPK, IARS2, ICE1, IDH3B, IFIT5, IGFL2, IL17RD, IMPA2, INTS1, INTS4, INTS7, INTS9, IPO4, IPO7, IQCE, IQGAP3, IRF3, ITPKB, ITPR2, ITPRIPL2, JRKL, KALRN, KAT5, KBTBD11, KBTBD6, KCNIP4, KCNJ14, KCNMA1, KCTD15, KCTD3, KHSRP, KIAA0586, KIAA1671, KIF18A, KIF22, KIF26A, KMT5A, KPNA1, KRTAP6-1, LAMB1, LAPTM4A, LBR, LDHA, LDLRAD4, LDLRAP1, LIG1, LIPA, LRIT3, LRP8, LSM4, LUC7L3, LY6E, LYSMD3, MADD, MAFB, MAGED2, MAN1A2, MAP2K5, MAP3K20, MAPRE2, MBD2, MCM3AP, MCUR1, MDC1, MDFIC, MDH1, ME3, MEIS1, MELTF, METAP2, METTL15, METTL21A, MGAT5, MGME1, MGP, MIA3, MLF2, MLX, MMGT1, MNX1, MPI, MPRIP, MPZL3, MROH8, MRPL3, MRPS17, MRPS23, MSMP, MT-CO2, MT-ND2, MT-ND4, MTAP, MTDH, MTFP1, MTHFD1, MYLIP, MYNN, MYO1A, N4BP1, NABP1, NAP1L1, NAT10, NAT16, NBEAL1, NCAPG2, NCOA5, NCSTN, NDC80, NDUFAF2, NDUFS2, NDUFS3, NEURL1B, NF1, NFKBIA, NGEF, NGLY1, NIBAN3, NID2, NKAIN3, NLE1, NLGN4Y, NME7, NOL10, NOL12, NOMO1, NOSIP, NPLOC4, NR2C2AP, NSF, NSMCE4A, NTSR1, NUDT3, NUFIP1, NUP188, NUP42, OGFOD1, OMA1, ORC4, OXCT1, PACRGL, PAM16, PARL, PARN, PARPBP, PCDHB14, PCDHB16, PCGF1, PCLAF, PDXK, PELP1, PFDN4, PFKP, PFN1, PGM1, PGPEP1, PHB1, PHB2, PHF14, PHKG2, PHLDA1, PHLPP1, PI4KB, PIGK, PIGU, PIK3C2B, PIK3C3, PIP4K2B, PIP4K2C, PKD1, PKD2L1, PLAAT5, PLK1, PMEL, PML, PNPT1, POC1A, POLD3, POLR1B, POLR1F, POLRMT, POP1, POPDC1, PPIF, PPM1B, PPP2R1B, PPP3CC, PPP4R2, PPP6R2, PPP6R3, PRC1, PRIM2, PRIMPOL, PRMT5, PROSER3, PRPF38B, PRRC2B, PRRX1, PSMB11, PSMC1, PSMC4, PSMD1, PSMD14, PTDSS1, PTP4A1, PTPA, PTPN14, PTPRF, PTPRN, PTRH2, PTTG1, QKI, RAB7A, RABGAP1L, RABGGTB, RAD50, RALY, RAN, RANGAP1, RAP1B, RASL10B, RBBP4, RBFOX2, RBM14, RBM42, RBM8A, RCC2, RDH14, RDM1, REP15, RFC4, RHEBL1, RIGI, RNASEH2A, RNF13, RNF130, RNF150, RNF167, RNF187, RNF208, RNF26, RPA1, RPA2, RPL18, RPL28, RPL35, RPS19BP1, RPS6KA2, RRM1, RSL1D1, RTP5, RTTN, RXRB, RYK, SAE1, SAFB, SAMD4B, SARM1, SART3, SCAF11, SCHIP1, SCN4B, SCO1, SDHA, SDHB, SEC11A, SEC16A, SEH1L, SELENOS, SEMA6A, SENP1, SERPINC1, SESN3, SET, SETDB1, SEZ6L, SF3A1, SF3A3, SFMBT2, SFPQ, SFXN4, SH3BP4, SHC3, SIPA1L3, SIX5, SKA3, SLAMF1, SLC25A38, SLC2A8, SLC37A4, SLC38A6, SLC44A2, SLC5A6, SLC7A5, SLC8A1, SLC9A4, SLIT1, SLITRK4, SMARCB1, SMC2, SMC4, SMG1, SMG6, SMS, SNAPC5, SNRNP200, SNRNP48, SNRPE, SNURF, SNX11, SNX29, SNX5, SOAT2, SOCS4, SORD, SP3, SP4, SPAG16, SPARCL1, SPATA18, SPG21, SRD5A1, SRFBP1, SSBP3, SSRP1, ST8SIA4, STAG3, STAT1, STAT3, STK26, STOML2, STUB1, STX19, STX6, SULT1C2, SUPT6H, SUV39H1, SYNE3, TAB2, TANC1, TASOR2, TBC1D14, TBC1D3, TBCD, TEAD4, TFCP2, TFG, TGFB3, THADA, TIAM1, TJP1, TMEM106C, TMEM131L, TMEM176B, TMEM203, TMEM235, TMEM254, TMEM31, TMEM50B, TMT1A, TMTC4, TMX2, TNRC18, TNS1, TOLLIP, TOMM34, TP53, TPX2, TRAP1, TRAPPC4, TRAPPC9, TRIM24, TRIM25, TRIM28, TRIM39-RPP21, TRIO, TRMT1, TRMT10C, TSEN15, TSLIG3B, TSPAN14, TTC5, TTLL12, TTYH2, TTYH3, TUBGCP2, TULP4, TWIST2, TXN, UBAP2, UBC, UBE2C, UBE2J1, UBE2L3, UBQLN1, UCHL5, UFM1, UNC5B, UQCC1, URB1, USP22, USP53, UTP4, VAMP7, VEZF1, VPS13C, VPS29, VWA8, WARS1, WDCP, WDR12, WDR35, WDR36, WDR5, WDR74, WEE1, YKT6, YPEL2, YWHAG, ZBED1, ZBED11, ZBTB35, ZC3HAV1, ZCCHC10, ZEB1, ZFAND3, ZFP41, ZNF146, ZNF219, ZNF227, ZNF230, ZNF253, ZNF260, ZNF335, ZNF346, ZNF473, ZNF592, ZNF618, ZNF649, ZNF664, ZNF780A, ZNF787, ZNF850, ZNF90, ZXDB, ZYG11A
Column: cddis201510x8.xls-Down_AICD_vs_CTR_unpaired_ttest-Unnamed_1
Caption: Click here for additional data file

Genes (474): AAR2, AATF, ABCF1, ACSL6, ACSS2, ACTB, ACTBL2, ACVR1, ADAR, ADGRL2, ADISSP, AHSA1, AIG1, AKT1S1, ALDH18A1, ALG2, AMOTL2, ANKRD13B, ANKRD30BL, AQP3, AR, ARAF, ARHGAP17, ARHGEF18, ARHGEF7, ASPNAT, ASTN2, ATG4A, ATOX1, ATP6V0C, B3GLCT, B4GALT2, BABAM1, BAHD1, BBS12, BCL11A, BPGM, BRD3, BRD4, BRI3, BRK1, BRMS1L, BTN3A1, BTN3A2, BZW1, C11orf24, C12orf43, C1orf50, C2orf42, CAMK2G, CAMK2N2, CASP8AP2, CCDC106, CCDC32, CCDC92, CCN1, CCN2, CCND3, CD200, CDH4, CDH6, CDHR1, CDK6, CDKN2A, CDR2L, CEP19, CHAMP1, CHCHD10, CHERP, CHMP7, CHST7, CIBAR1, CITED2, CLCN4, CLDN5, CLPB, CLSTN1, CMTM3, CNBP, CNN2, CNNM2, COLGALT2, COMMD5, CPS1, CPTP, CPXM1, CREB3L2, CSK, CSKMT, CSNK2A2, CTBP1, CTSC, CUX1, DAP, DAPL1, DCAF15, DDA1, DDB2, DDHD2, DDX20, DIS3L2, DNAJB6, DOLK, DONSON, DPP4, DPP8, DPY19L4, DRAM1, DSEL, EBP, ECE1, ECRG4, EEF1AKMT1, EGFR, EHD1, ELOVL6, ENDOD1, ENTREP1, ENTREP3, EPHB2, EPOP, ERAL1, EVA1A, EVI2A, EVL, F2R, F2RL1, F8A1, FAAP20, FAM120A, FAM181A, FAP, FASN, FBN2, FBRSL1, FBXL16, FBXL18, FDX2, FKBP15, FKBP1A, FKBP8, FLRT3, FOXK2, FOXO1, FOXRED2, FRMD3, FTH1, FTO, FURIN, G3BP2, GAD1, GCSH, GEMIN7, GGA3, GLO1, GLT8D1, GNA11, GNG5, GPN1, GRK2, GTF2H5, GTF3C2, H2AX, HARS1, HDDC3, HIKESHI, HMGCR, HMGN3, HNRNPH2, HRAS, HRCT1, HS1BP3, HSD17B7, HSPB1, HSPG2, IFIT5, IKBIP, ILF3, INA, INTS14, INTS15, IQCK, IRAK2, JAKMIP2, KCNA4, KDM3B, KIAA0408, KIF3B, KLC2, KLRG1, L3MBTL2, LCLAT1, LCMT2, LDOC1, LETM1, LIX1, LRFN3, LRRC28, LRRC8D, LRTM1, LSM10, MACROD1, MACROD2, MAD2L1BP, MAD2L2, MAP2K2, MAP2K3, MAP3K11, MAP4, MAPDA, MAPK7, MARVELD1, MAST4, MAZ, MBNL2, MCRS1, MDM2, ME1, MED19, MEGF11, MEN1, METTL23, MFAP1, MGAT2, MID1IP1, MIDEAS, MIMS2, MKNK2, MOB3A, MORC4, MORN4, MRPL12, MRPL36, MRPS16, MRPS6, MRS2, MSRB1, MTA1, MTERF2, MTHFD1L, MTMR1, MTR, MVK, MXD4, MYC, MYO1D, MYORG, NAA10, NAA11, NAA60, NANOS1, NCBP2, NCKAP5L, NCLN, NCOR2, NEDD9, NEK4, NEXN, NF2, NFIC, NHS, NHSL3, NICOL1, NIF3L1, NINJ1, NKIRAS2, NPPA, NPS, NPW, NRGN, NT5C3B, NT5DC1, NUDT16, OTP, OXTR, P3H3, P4HB, PACC1, PAK4, PALLD, PAM16, PCBP1, PCDHB5, PCGF5, PCSK5, PCSK7, PCYOX1, PCYT2, PDGFC, PDLIM1, PDZRN3, PEG10, PHEX, PHPT1, PI4K2A, PI4KB, PIK3R2, PIM3, PITPNB, PITX1, PLAGL2, PLEKHA2, PLIN3, PLK2, PLOD2, PLOD3, PNN, POGLUT3, POLR3F, PPCS, PPP1CA, PPP2R2B, PPP6R2, PRDM2, PRDX6, PRPH, PRPSAP1, PSAT1, PSMG3, PSPH, PTP4A1, QSER1, RAB11B, RAB33A, RAB35, RAB8A, RANBP3, RARG, RAVER1, RBCK1, RBPMS2, REEP5, RFX1, RFX7, RGS5, RHBDD1, RHBDL2, RIMBP3, RIN3, RMND5A, RNF10, RNF208, RNF31, RNF34, RNPEPL1, ROR1, RPL28, RPP38, RRAGA, RRM2B, RTL8B, RTP5, RWDD2A, SAC3D1, SAMD1, SCAMP4, SCARF2, SCO1, SDHAF2, SEC16A, SEC24D, SENP3, SF1, SF3B3, SFT2D3, SH2B3, SH3BGRL, SH3D19, SHISA9, SHROOM3, SIRT6, SKI, SLC10A7, SLC15A3, SLC25A1, SLC25A38, SLC25A44, SLC29A1, SLC29A4, SLC2A4RG, SLC35F1, SLC38A12, SLC8B1, SLITRK5, SLTM, SMIM11, SMO, SNRNP25, SNRNP35, SOBP, SON, SPATA21, SPATA6, SPCS1, SPHK2, SPIN2B, SPTBN2, SRA1, SRM, SRPRA, STARD4, STC1, STK11, STS, SULF2, SUOX, SUPT7L, SUSD6, SYNJ2, TAF12, TBCCD1, TCTN3, TESK1, TFAP2C, TGFBR2, THSD7A, TLE6, TMEM143, TMEM184A, TMEM184B, TMEM184C, TMEM222, TMEM97, TNFRSF10B, TNIP1, TNRC18, TOMM40, TOMM40L, TP53INP2, TPM2, TPRN, TRAPPC13, TRIM27, TSFM, TSPYL1, TSPYL4, TTC28, TXNDC5, UAP1, UBALD1, UBAP1, UPRT, USP38, VASH2, VCP, VDAC1, VEGFB, VLDLR, VPS37B, VPS45, VTCN1, WDR24, WHAMM, XXYLT1, YIF1B, ZBED1, ZBED5, ZBTB45, ZC3H18, ZC3H7A, ZDHHC12, ZDHHC16, ZDHHC22, ZFAND3, ZMAT3, ZNF207, ZNF385D, ZNF414, ZNF598, ZNF628, ZNF672, ZNF74, ZSCAN31, ZSWIM1
Column: cddis201510x9.xls-Union_Down_633_vs_CTR_12h___24h-Unnamed_1
Caption: Click here for additional data file

Genes (1462): AACS, ABCB1, ABCB9, ABCC1, ABCC2, ABCD1, ABCG2, ACACA, ACE, ACE2, ACSF3, ACTA1, ACTA2, ACTG1, ACTL6A, ACTL6B, ACVR1, ACVR1B, ACVR2A, ACVRL1, ADAM10, ADAM12, ADAM17, ADAM8, ADAMTS13, ADAMTS5, ADCY6, ADD3, ADM, ADORA2B, AFF1, AFP, AGAP2, AGFG1, AGO1, AGO2, AGO4, AGTR1, AHR, AHSA1, AIFM1, AIFM3, AIRE, AKAP12, AKT1, AKT1S1, AKT2, AKT3, ALAS1, ALDH1A1, ALDOA, ALK, ALOX5, ALOX5AP, ALPL, AMACR, AMELX, ANG, ANGPT1, ANGPTL6, ANK2, ANKS1B, ANLN, ANXA11, AP3M2, APC, API5, APLP2, APOBEC3C, APOBEC3G, APOE, APP, APRT, AQP1, ARC, ARCN1, ARHGAP12, ARHGEF1, ARHGEF3, ARID4A, ARID4B, ARIH2, ARL2BP, ARPC5, ARPP21, ARRDC3, ARSF, ASCL1, ASPN, ASPRV1, ATAT1, ATF6, ATG5, ATM, ATN1, ATOH1, ATP11C, ATP1A2, ATP1B1, ATP2B1, ATP5F1B, ATP6V1B2, ATP8A2, ATR, ATXN1, ATXN2, AXIN2, B3GALNT1, BAALC, BACE1, BAMBI, BANF1, BANK1, BASP1, BAX, BAZ2A, BBC3, BBS9, BCL2, BCL2L1, BCL2L11, BCL2L2, BCL6, BCR, BDNF, BEST1, BEX1, BGLAP, BHLHE22, BIN3, BIRC3, BIRC5, BLTP3A, BMF, BMP2, BMPER, BMPR1A, BMX, BNIP3, BNIP3L, BPNT1, BRAF, BRAP, BRCA1, BRCA2, BRD2, BRD8, BRMS1, BTBD3, BTK, BTRC, C2, CA1, CA9, CACNA1C, CACNA2D2, CACNB1, CALB1, CALR, CAMTA1, CAND1, CAP1, CARS1, CASP2, CASP3, CASP4, CASP8AP2, CASR, CBFB, CBS, CBX7, CCDC6, CCHCR1, CCKBR, CCL16, CCL2, CCL27, CCL5, CCL7, CCL8, CCN2, CCNA2, CCND1, CCND2, CCNE1, CCNE2, CCNF, CCNG1, CCNT2, CCR1, CCR4, CCR5, CCR7, CCT4, CD19, CD276, CD28, CD36, CD38, CD4, CD40, CD40LG, CD44, CD46, CD47, CD68, CD69, CD70, CD79A, CD80, CD83, CD86, CD8A, CDC14A, CDC25A, CDC25C, CDC34, CDC37, CDC42, CDC6, CDC73, CDH1, CDH17, CDK10, CDK2, CDK4, CDK6, CDK8, CDK9, CDKN1A, CDKN1B, CDKN1C, CDKN2A, CDKN2B, CDKN2D, CDX2, CEBPA, CEBPB, CEBPZ, CELF1, CELF2, CENPV, CFD, CFH, CFTR, CGA, CHAF1A, CHAMP1, CHD9, CHEK1, CHFR, CHRD, CHST14, CIB1, CISH, CKAP4, CLASP2, CLDN5, CLEC5A, CLNS1A, CLOCK, CLTC, CLU, CNKSR2, CNN3, CNTN3, COL11A2, COL15A1, COL19A1, COL1A1, COL1A2, COL2A1, COL3A1, COL4A1, COL4A2, COL4A5, COL5A3, COL9A1, COMP, COPS8, COPZ2, CORO1A, COX10, COX4I1, COX4I2, COX8A, COXFA4L3, CPEB2, CPEB4, CPT1A, CRAT, CREB1, CREBBP, CREBRF, CREBZF, CRK, CRYGC, CSAD, CSF1, CSF1R, CSHL1, CSK, CSMD1, CSN1S1, CSN2, CSN3, CSNK2A1, CTBP1, CTDSP1, CTDSP2, CTLA4, CTNNB1, CTNNBIP1, CTRL, CTSG, CTTNBP2, CUX1, CXCL1, CXCL11, CXCL12, CXCL5, CXCL8, CXCL9, CXCR4, CYB5R3, CYCS, CYFIP2, CYLD, CYP26A1, CYP27A1, CYP27B1, CYP2A6, CYP7A1, CYP8B1, DACT3, DBP, DCC, DCN, DCP1A, DCP2, DCT, DCTN6, DCX, DDAH1, DDIT3, DDIT4, DDIT4L, DDR1, DDX20, DDX3X, DDX4, DDX5, DDX6, DECR1, DENND6A, DERL1, DES, DGAT2, DGCR8, DIAPH2, DICER1, DKK1, DKK2, DLG4, DLK1, DLL1, DLX3, DMD, DMPK, DMTF1, DNAH5, DNAH8, DNAI1, DNAJB7, DNMT1, DNMT3A, DNMT3B, DOK4, DPF1, DPM1, DPT, DPYD, DROSHA, DSPP, DST, DSTYK, DUSP1, DUSP2, DUSP9, DYRK1A, DYRK2, E2F1, E2F2, E2F3, E2F5, E2F7, EBP, ECD, EFEMP2, EFNA1, EFNA3, EGF, EGFL7, EGFR, EGLN3, EGR1, EID1, EIF3A, EIF4E, EIF4EBP1, EIF4G1, ELANE, ELAVL1, ELAVL2, ELF4, ELK3, ELN, ELOVL6, ELSPBP1, EMP1, ENAM, ENO2, ENPP3, ENTPD4, EP300, EPAS1, EPB41L3, EPCAM, EPHA2, EPHA3, EPHB2, EPHB6, EPOR, EPS15, ERBB2, ERBB3, ERBB4, ERCC4, ERCC8, ERG, ESR1, ESR2, ETS1, EWSR1, EXOSC1, EZH2, EZR, F8, FABP4, FABP7, FADD, FAF1, FAM117B, FANCG, FAS, FASLG, FASN, FBLIM1, FBN1, FBXO32, FBXW11, FBXW7, FES, FGA, FGB, FGF2, FGF8, FGFR3, FGFRL1, FH, FHIT, FIGLA, FLI1, FLT3, FMNL1, FMNL2, FMR1, FN1, FNDC3B, FOS, FOSB, FOSL1, FOSL2, FOXA1, FOXA2, FOXG1, FOXJ2, FOXJ3, FOXM1, FOXO1, FOXO3, FOXP1, FOXP2, FOXP3, FSCN1, FSTL1, FURIN, FUT4, FXR1, FZD5, FZR1, G3BP1, G6PC1, G6PC3, G6PD, GAB2, GABPA, GADD45A, GADD45B, GALNT10, GAPDH, GATA1, GATA3, GATA4, GATA6, GATD3, GEMIN4, GEMIN5, GFAP, GFI1, GHR, GHRHR, GJA1, GJB2, GJB6, GLB1, GLCE, GLI1, GLRX3, GLUL, GNAI2, GPAM, GPD1, GPD1L, GPI, GPX3, GRB2, GRIA1, GRIA2, GRID1, GRIN2A, GRIN2B, GRM7, GSK3B, GSS, GSTP1, GSX2, GTF2B, GTF2IRD1, GYPA, GYPE, GYS1, H2AC8, H2AX, H2BC3, HAMP, HAND1, HAND2, HBEGF, HCN2, HCN4, HDAC2, HDAC4, HDAC5, HDAC9, HECTD1, HELLS, HERC5, HES1, HFE, HGD, HGF, HGFAC, HIF1A, HIF1AN, HIF3A, HIPK2, HIPK3, HJV, HK1, HLA-A, HLA-E, HLA-G, HMGA1, HMGA2, HMGCR, HMGXB4, HMOX1, HNF1A, HNF4A, HNRNPA1, HNRNPD, HNRNPU, HOOK2, HOXA1, HOXA10, HOXA11, HOXA3, HOXA5, HOXA9, HOXB5, HOXB8, HPRT1, HPS1, HSD11B1, HSD17B1, HSF1, HSP90AA1, HSPA5, HSPB6, HSPG2, HTR2C, HUWE1, IBSP, ICAM1, ICOS, ID3, IDH1, IDH2, IDUA, IFI44, IFNA1, IFNA2, IFNB1, IFNG, IGF1, IGF1R, IGF2BP1, IGF2BP3, IGF2R, IGFALS, IGFBP1, IHH, IKBKB, IKBKE, IL10, IL13, IL17A, IL17D, IL18, IL1A, IL1B, IL1RAP, IL2, IL22, IL23A, IL2RA, IL4, IL6, IL6R, IL7R, ILF2, ILF3, IMPACT, IMPDH1, INKA2, INPPL1, INSR, IRAK1, IRAK2, IRAK4, IRF1, IRF9, IRS1, IRS2, ISCU, ISL1, ITCH, ITGA2, ITGA2B, ITGA3, ITGA5, ITGAL, ITGAM, ITGAV, ITGAX, ITGB1, ITGB3, ITLN1, JAG1, JAK1, JAK2, JAK3, JUN, JUND, KAT2B, KCNE1, KCNG1, KCNH2, KCNH8, KCNIP2, KCNJ13, KCNJ2, KCNMA1, KCNQ1, KCTD11, KDM1A, KDM1B, KDM5B, KDR, KHSRP, KIDINS220, KIF23, KIF2A, KIR3DL1, KISS1R, KIT, KITLG, KLF15, KLF2, KLF4, KLF5, KLK3, KMT2A, KRAS, KRT12, KRT14, KRT15, KRT16, KRT17, KRT7, L1CAM, LAMB3, LAMC1, LAMC2, LAMP3, LARP4, LARP6, LASP1, LATS2, LBR, LCT, LDLR, LEF1, LEFTY1, LEFTY2, LGALS3, LIF, LIMK1, LIN28A, LIN28B, LIN7C, LIN9, LITAF, LMNB1, LMX1A, LONP1, LPIN1, LRP1B, LRP5, LRPAP1, LRRFIP1, LRRK2, LSAMP, LSM1, LTBP1, LYN, LYPLA1, LYZ, MAEA, MAF, MAFB, MAFG, MAGI2, MAP2, MAP2K1, MAP3K12, MAP3K2, MAP3K7, MAPK1, MAPK11, MAPK14, MAPK3, MAPK7, MAPK8, MAPK9, MAPRE2, MARCKSL1, MARK2, MAS1, MATR3, MBL2, MBNL2, MCF2L, MCL1, MCM2, MCM7, MDGA1, MDH2, MDM2, MDM4, ME1, MECOM, MECP2, MEF2A, MEF2C, MEIS1, MEIS2, MEOX2, MEST, MET, METAP2, MIA, MIA3, MIB1, MID1, MID1IP1, MITF, MLC1, MLEC, MLH1, MMP13, MMP14, MMP2, MMP3, MMP7, MMP8, MMP9, MNT, MOS, MOV10, MPI, MPL, MRGPRX3, MRPS27, MSH2, MSH3, MSH6, MSTN, MT4, MTAP, MTDH, MTG1, MTOR, MTPN, MTSS1, MUC1, MVD, MYB, MYBL1, MYBL2, MYC, MYCN, MYD88, MYEF2, MYF5, MYF6, MYH11, MYH6, MYL9, MYLIP, MYO15A, MYO6, MYOD1, MYOG, MYORG, MZF1, NAAA, NAGLU, NANOS1, NANOS2, NANS, NAV3, NBN, NCALD, NCAM1, NCAPG, NCBP1, NCKIPSD, NCOA2, NCOA3, NCOA4, NDRG3, NDUFA2, NECTIN1, NELFA, NELFCD, NELL1, NES, NEUROD1, NEUROD4, NEUROG3, NF2, NFAT5, NFATC2IP, NFATC3, NFATC4, NFE2, NFE2L1, NFIB, NFKB1, NFKBIA, NFYC, NGF, NIPBL, NKIRAS2, NKX2-1, NKX2-3, NKX2-5, NLK, NLRP1, NLRP3, NOG, NOL3, NOS1, NOS2, NOS3, NOTCH1, NOX4, NPAT, NPC1, NPHS2, NPM1, NPPA, NPPB, NPTX1, NPY, NR1H2, NR1H4, NR1I2, NR2E1, NR2F1, NR3C2, NR4A2, NR4A3, NR5A1, NRAS, NRGN, NRIP1, NT5C3A, NT5E, NTRK1, NTRK3, NTS, NUAK1, NUMBL, NUP93, NUTM1, NXF1, OCA2, ONECUT1, ONECUT2, OPRM1, OSR1, P4HB, PA2G4, PAF1, PAH, PAK1, PAK3, PALS1, PAM, PARP1, PARP8, PATL1, PAX3, PAX6, PAX7, PBK, PCK2, PCSK9, PDC, PDCD10, PDCD4, PDCD5, PDCD6, PDGFA, PDGFB, PDGFD, PDGFRA, PDGFRB, PDHA2, PDK4, PDLIM7, PDX1, PDXP, PDZD2, PEA15, PEBP1, PECAM1, PGC, PGGT1B, PGRMC1, PHB2, PHF10, PI3, PIK3CA, PIK3R2, PIM1, PITX2, PITX3, PIWIL1, PJVK, PKM, PLA2G15, PLAG1, PLAU, PLEKHG6, PLEKHM1, PLK1, PLK2, PLOD3, PLXNA3, PML, PMP22, PNCK, PNLIP, PNPT1, POLD3, POLR1G, POLR2A, POLR3D, POMC, POU1F1, POU2F2, POU3F2, POU4F2, POU4F3, PPARA, PPARG, PPARGC1A, PPFIBP2, PPIA, PPIG, PPM1D, PPP2R1B, PPP2R2A, PPP6C, PRAME, PRAP1, PRB1, PRB3, PRDM1, PRDX2, PRDX3, PRKAA1, PRKAA2, PRKAB1, PRKCA, PRKD1, PRKG1, PRNP, PROC, PRODH, PROM1, PRPH2, PRTN3, PSAT1, PSD4, PSMA7, PSMD9, PSTPIP1, PTAR1, PTBP1, PTBP2, PTEN, PTGES3, PTGS2, PTK2, PTN, PTP4A1, PTPA, PTPN1, PTPN12, PTPRD, PTPRJ, PTTG1, PUM1, PXMP2, PXN, PYCARD, PYCR2, PYM1, R3HDM1, RAB11FIP1, RAB22A, RAB27A, RAB34, RAB40B, RAB40C, RAB6A, RAB6B, RABEP2, RABEPK, RAC1, RAD23B, RAD51D, RAD52, RAF1, RAG2, RALA, RAP1GAP, RAPGEF5, RARA, RASA1, RASGRP1, RASSF1, RB1, RB1CC1, RBBP6, RBL2, RBMS1, RBPJL, RC3H1, RC3H2, RCOR1, RDH10, RDX, RECK, RELA, RELB, RELN, REM1, REST, RET, RGS2, RGS4, RHAG, RHD, RHEB, RHOA, RHOBTB1, RHOC, RHOD, RICTOR, RIDA, RIGI, RING1, RIT2, RNASEH2A, RND1, RNF123, RNMT, RNPC3, ROBO1, ROBO2, ROCK1, ROCK2, RORA, ROS1, RPE, RPIA, RPS14, RPS6KA5, RPS6KB1, RPUSD2, RRBP1, RREB1, RTF1, RTN1, RTN4, RUNX1, RUNX2, RUNX3, RXRA, S100B, S1PR4, SAA4, SAG, SAMD3, SATB2, SCAP, SCD, SCPEP1, SDC1, SDHB, SDHC, SEC14L2, SEH1L, SELE, SELENON, SELL, SEMA4C, SEMA4F, SERPINE1, SERTAD2, SET, SETD2, SFRP1, SFRP4, SGCZ, SGK1, SH3BP4, SH3D19, SHH, SIDT1, SIRT1, SKP1, SKP2, SLC11A1, SLC12A2, SLC17A5, SLC1A1, SLC20A1, SLC22A3, SLC24A4, SLC25A10, SLC25A4, SLC25A5, SLC26A4, SLC27A4, SLC2A1, SLC2A2, SLC2A4, SLC39A5, SLC45A3, SLC49A4, SLC6A8, SLC7A1, SLC7A11, SLC7A5, SLC8A1, SLIT1, SLIT2, SMAD1, SMAD2, SMAD3, SMAD4, SMAD5, SMAD6, SMAD7, SMAD9, SMARCA1, SMARCA5, SMARCD1, SMC1A, SMCHD1, SMO, SMOX, SMTN, SMURF2, SNAI1, SNAI2, SNAP25, SOAT1, SOCS1, SOCS2, SOCS3, SOCS4, SOD2, SOX13, SOX18, SOX2, SOX6, SOX9, SP7, SPARC, SPEN, SPI1, SPP1, SPRED1, SPRED2, SPRY2, SRC, SREBF1, SRF, SRFBP1, SRM, SRRT, SRSF1, SRSF10, SRSF2, SRY, SSB, ST3GAL4, STAT1, STAT2, STAT3, STAT5A, STAT6, STC1, STIP1, STK11, STK24, STK3, STK4, STK40, STMN1, STRAP, STS, STYK1, SUFU, SUGP1, SULT2A1, SUPT3H, SYCP1, SYCP3, SYF2, SYK, SYNE1, TAC1, TAF12, TAF1C, TAF9, TAGLN, TAGLN2, TAP1, TARBP2, TBC1D9, TBCE, TBK1, TBP, TBX1, TBX19, TBX21, TBX5, TCEAL1, TCF19, TCF4, TCF7L2, TCL1A, TECTA, TEK, TENM1, TERF2IP, TERT, TET1, TFPI2, TFRC, TGFB1, TGFB2, TGFB3, TGFBI, TGFBR1, TGFBR2, TGFBRAP1, TGIF2, THAP2, THBS1, THRB, THY1, TIA1, TIAL1, TIAM1, TIMM8A, TIMP2, TIMP3, TJP1, TLNRD1, TLR1, TLR2, TLR3, TLR4, TLR5, TLR9, TM9SF3, TMC1, TMEM11, TMEM132D, TMEM184B, TMEM54, TMEM8B, TMOD3, TMPRSS2, TNF, TNFRSF4, TNFSF10, TNNI3, TNPO1, TNRC6A, TNRC6B, TNRC6C, TOP2B, TP53, TP53I11, TP53INP1, TP63, TP73, TPD52L1, TPD52L2, TPM1, TPPP3, TRAF6, TRAT1, TREH, TRIB1, TRIM13, TRIM17, TRIM31, TRIM32, TRIM36, TRIM41, TRIM63, TRIM68, TRIM69, TRPC3, TRPM1, TRPM3, TRPV1, TSPAN12, TSPAN3, TSPO, TTF1, TTR, TUT1, TUT4, TUT7, TWIST1, TWIST2, TXNIP, TXNL1, TYK2, UBAP2, UBASH3A, UBASH3B, UBE2I, UBL4A, UBQLN1, UCN3, UCP1, UCP2, UCP3, UHRF2, UNC5C, USF2, UTRN, VAMP2, VCAM1, VCAN, VDR, VEGFA, VIM, VKORC1, VLDLR, VSNL1, VWF, WASF3, WBP1L, WDR20, WDTC1, WEE1, WFS1, WIF1, WNT1, WNT2, WNT5A, WT1, WWOX, XBP1, XIAP, XPO1, XPO5, XPO6, XRN1, YAP1, YES1, YY1, ZAP70, ZBTB16, ZEB1, ZEB2, ZFP36, ZFPM1, ZIC1, ZKSCAN7, ZNF135, ZNF362, ZNF395, ZNF501, ZNF512B, ZNF804A, ZNRD2
Column: cddis201510x5.xls-工作表2-Unnamed_3
Caption: Click here for additional data file

Genes (85): AATF, AKT1S1, ANKRD13B, ATOX1, ATP6V0C, B3GLCT, B4GALT2, BABAM1, BAHD1, BCL11A, BRD3, C11orf24, CAMK2G, CCDC106, CCN2, CDKN2A, CHCHD10, CLDN5, CNN2, COLGALT2, CSK, CSNK2A2, CUX1, DDA1, DOLK, ECE1, ECRG4, EPHB2, EPOP, EVI2A, EVL, FAAP20, FAM120A, FBRSL1, FBXL16, FBXL18, FKBP15, FLRT3, FOXRED2, GTF2H5, INTS15, KIAA0408, LRRC8D, MED19, MTHFD1L, NANOS1, NEXN, NKIRAS2, NPS, NPW, NT5DC1, P4HB, PACC1, PALLD, PCBP1, PHPT1, PITPNB, PLAGL2, PLIN3, PTP4A1, QSER1, RAB11B, RAB35, RAB8A, RFX1, RIMBP3, RIN3, RNF10, RNPEPL1, RPL28, SH3BGRL, SLC25A1, SRM, STC1, STK11, TNRC18, TXNDC5, VEGFB, YIF1B, ZBTB45, ZDHHC12, ZNF385D, ZNF598, ZNF628, ZNF672
Column: cddis201510x7.xls-Union_Down_663_vs_CTR_12h___24h-Unnamed_1
Caption: Click here for additional data file

Paper: PMC4669786
